Source: Rummagene, which extracts columns of genes from supplementary tables. Genes are given as human symbols even where the study used another organism, and not in the table's order.

Genes (14): ERBB2, H3-3A, MET, PTEN, ROS1, FGFR1, BRAF, RET, ALK, EGFR, PIK3CA, PDGFRA, DDR2, KRAS
Column: oncotarget-08-57680.nxml--Gene
Caption: no currently effective therapies for these targets including KRAS, FGFR1, DDR2, and so on [8**3**]  The depiction of several driver genesEGFRHER2DDR2ALKROS1RETMETFGFR1PDGFRAKRASBRAFPIK3CAPTENH3F3A

Paper: PMC5593676
